Source: Rummagene, which extracts columns of genes from supplementary tables. Genes are given as human symbols even where the study used another organism, and not in the table's order.

Genes (13): KEAP1, GJA1, IGSF3, ATAD3B, PCMTD1, TMEM51, BRD9, CTNNB1, TTLL2, TP53, CPA2, TMEM170A, AR
Column: v1.xml-Table_2-Gene

Paper: PMC3830584
